Paper: PMC9986276
Gene lists read by software from the paper's tables and supplementary files (Rummagene). Names were converted to human gene symbols, whatever the organism studied; row order is not kept.

Column: Table5.xlsx-DREME_nonact_vs_act-Unnamed_1
Caption: Click here for additional data file
Genes (19): SOX18, PRDM4, ZNF384, RARA, ZEB1, PAX7, ZNF410, SMAD3, ZNF232, RORA, CTCF, IRF2, SOX15, TEAD2, TEAD3, FOXK1, MYB, NFE2, SPDEF

Column: Table5.xlsx-DREME_act_vs_nonact-Unnamed_1
Caption: Click here for additional data file
Genes (14): OTX1, CTCFL, E2F4, ZNF691, ZNF263, PRDM4, ELF1, E2F7, HEY1, KLF5, ZBTB7A, ASCL1, ZNF740, ZNF282
